Gene lists read by software from the paper's tables and supplementary files (Rummagene). Names were converted to human gene symbols, whatever the organism studied; row order is not kept.

Genes (17): CLPP DDX3X ESR2 HRAS IL1B IL4 INSR LARP1 MLXIPL MYC NFE2L2 NKX2-3 RBM20 RICTOR SMARCA4 TEAD1 TGFB1
Column: fonc-14-1273780.nxml-Table_2-Module_ID_color

Paper: PMC10915646
